Gene lists read by software from the paper's tables and supplementary files (Rummagene). Names were converted to human gene symbols, whatever the organism studied; row order is not kept.

Genes (7): KIR2DL1, KIR2DL2, KIR2DL3, KIR2DS1, KIR2DS4, KLRC1, KLRC2
Column: main.pdf-3-Unnamed_1

Paper: PMC9482094
